Source: Rummagene, which extracts columns of genes from supplementary tables. Genes are given as human symbols even where the study used another organism, and not in the table's order.

Genes (8): CRPPA, DAG1, FKRP, FKTN, POMGNT1, POMGNT2, POMT1, TRAPPC11
Column: 40246_2025_Article_771.nxml-Table_2-Gene

Paper: PMC12076818
